Gene lists read by software from the paper's tables and supplementary files (Rummagene). Names were converted to human gene symbols, whatever the organism studied; row order is not kept.

Genes (183): ACTN1, ANO10, AP2M1, APOA2, APOE, ARAP1, ATF6B, ATM, BAD, BAK1, BBC3, BIN1, BRCA1, C1QBP, CCDC86, CD209, CD81, CD93, CDC37, CDK9, CDKN1A, CEBPB, CEP85, CHEK2, CHUK, CIDEB, CRABP1, CREB3, CSNK2A1, CUL3, CYLD, DDX3X, DDX5, DLG1, E2F3, EBNA1BP2, EFEMP1, EGLN1, EIF2AK2, EIF2AK3, EIF4A2, ENKD1, EP300, ERBIN, ERCC2, ERCC3, EXOC7, FADD, FGB, FKBP6, FKBP8, FLNA, FLNB, FRS3, FYN, GBP2, GPC4, GPS2, GRB2, GSTA4, GTF2B, HACD3, HCK, HDAC9, HMGB2, HNRNPA1, HNRNPK, IFIT1, IKBKB, IKBKE, IPO5, IRF3, ITGA6, ITGB1, KAT2B, KLHL9, KPNA1, KPNA2, KPNB1, KRT18, KRT19, KRT8, LILRB1, LSM3, LTBR, LTF, LYN, MAGI3, MAP3K7, MAPKAPK3, MCM7, MICB, MID2, MKRN3, MOB1A, MPP7, MYC, NAP1L4, NFKBIA, NFX1, NPM1, NR4A1, NUCLEOLIN, NUP153, ORC1, ORC2, PAWR, PDGFRA, PI4KA, PKN2, PLIN3, PLS1, PML, POLA2, POLG, PPIB, PPP1R13L, PRPF3, PRPF4, PSMB8, RABAC1, RAET1G, RAET1L, RASAL2, RB1, RBL1, RBPJ, RBPMS, RCN2, RIPK1, RPA1, RXRA, SART3, SCARB1, SCRIB, SDC1, SDC2, SEPTIN6, SIAH1, SMAD3, SMARCB1, SNRPD1, SP110, SPI1, STAT1, STAT3, STING1, STOM, SUMO2, TAF1A, TAF1B, TAF6, TBC1D20, TBK1, TERF2, TERT, TFCP2, TNFRSF10A, TNPO1, TOP1, TOPBP1, TP53BP2, TP73, TRAF1, TRAF2, TRAM1, TRIM41, TSC2, TYK2, UBE3A, ULBP1, ULBP2, USP7, VAPA, VIM, VPS52, VRK2, WAPL, XPO1, XRCC1, YWHAE, ZER1, ZMYND11
Column: Table_1.XLSX-TableS5-Unnamed_2
Caption: crystal artifacts, with the EPPIC (Evolutionary Protein-Protein Interface Classifier) (32). Score 3 given in **Tables S1, S2**  Click here for additional data file

Genes (57): ABL1, ALK, BRAF, BTK, CRBN, CSF1R, DDR2, DNMT1, EGFR, EPHA2, ERBB2, ESR1, ESR2, FGF1, FGFR1, FGFR2, FGFR3, HDAC2, HDAC3, IFNAR1, IFNAR2, IL2RA, IL2RB, IL2RG, ITK, JAK1, JAK2, KDR, KIT, MAP2K1, MET, MTOR, NR3C1, NTRK1, PARP1, PDCD1, PDGFRB, PGF, PIK3CD, PRLR, PSMB1, PSMB10, PSMB2, PSMB5, PSMB8, PSMB9, PSMD1, PTK6, RAF1, RARA, RARB, RRM1, RXRA, RXRB, TEK, VEGFA, VEGFB
Column: Table_1.XLSX-TableS11-Unnamed_9
Caption: crystal artifacts, with the EPPIC (Evolutionary Protein-Protein Interface Classifier) (32). Score 3 given in **Tables S1, S2**  Click here for additional data file

Paper: PMC6872517
